Paper: PMC8822735
Source: Rummagene, which extracts columns of genes from supplementary tables. Genes are given as human symbols even where the study used another organism, and not in the table's order.

Column: 10020_2022_443_MOESM1_ESM.docx-1-ANTIBODY
Caption: for the present study including the corresponding RRID numbers is shown in Additional file **1**  Additional file 1: Table S1. List of reagents used in the present study. Table S2. Antibodies used for Panel 1. Table S3. Antibodies used for Panel 2
Genes (16): CXCR5 CD4 IL7R NCAM1 B3GAT1 CD14 CCR7 PTPRC KLRB1 CD38 KLRC2 CD69 CXCR3 FUT4 CD8A CD19
